Paper: PMC5945530
Source: Rummagene, which extracts columns of genes from supplementary tables. Genes are given as human symbols even where the study used another organism, and not in the table's order.

Column: oncotarget-09-20426.nxml--Gene
Caption: nucleotide changes were found in APC, KRAS, P53, PIK3CA, FBXW7 and SRC genes (Table **2**)  Nucleotide and amino acid changes generated from the colon cancer mutation array testFBXW7TP53KRASAPCSRCPIK3CA
Genes (6): APC, SRC, TP53, PIK3CA, FBXW7, KRAS
